Paper: PMC3988961
Source: Rummagene, which extracts columns of genes from supplementary tables. Genes are given as human symbols even where the study used another organism, and not in the table's order.

Column: mmc1.docx-0-GeneSymbol
Genes (550): A2ML1 ABCA1 ABCA6 ABCC8 ACOX2 ACP5 ACSS1 ACVR1B ADAM12 ADAMTS6 ADAMTSL2 ADAP2 ADGRA2 ADGRG2 AHR AIF1 ANGPTL4 ANK3 ANPEP ANXA6 ANXA8 APBB1IP AQP1 ARFGAP2 ARHGAP18 ARHGAP28 ARHGAP29 ARHGEF15 ARHGEF3 ARSL ASAP1 ASCL5 ASTL ATF3 ATP1B1 ATP8B2 ATP8B4 AXIN2 B2M B3GALNT1 BAALC BAP1 BASP1 BCAS4 BEST1 BFSP1 BHLHE22 BICRA BID BMP6 BMPER BNC2 BST2 BTBD16 C11orf21 C1QTNF2 C1QTNF3 C1S C1orf162 C1orf54 C2 C3 C3orf52 C4BPA CA9 CACNA1H CACNB3 CADM1 CAMK1 CAPS CASP1 CCDC181 CCL2 CCL3 CCL4 CCN5 CCR5 CD55 CD8B CDA CDC42EP3 CDH11 CDH19 CDH23 CDH3 CEBPA CENPP CFAP251 CFAP45 CFH CFHR1 CFHR3 CFI CHI3L1 CHN1 CHRDL2 CHST13 CIDEA CILP CITED4 CLCF1 CLCNKA CLEC4A CLIC3 CNIH2 CNN2 COCH COL12A1 COL14A1 COL1A1 COL1A2 COL24A1 COL4A2 COL5A1 COLEC12 COMP COXFA4L3 CPD CPM CPZ CRACDL CRHR1 CRISPLD1 CRLF1 CSDC2 CSF1R CTSS CX3CR1 CXCL12 CXCL14 CYB561D1 CYFIP2 CYP1B1 DACT1 DACT2 DNER DNM3 DOK1 DRC1 DSP DST DUSP10 DYNLT2 EBF3 EDNRA ELL2 EMILIN2 ENOX1 EPHA4 EPHX1 ERN2 ESPNL ETS1 EVPL F5 FABP5 FAM110C FAM20A FAM43A FAM47C FAS FBLN1 FBXO16 FCGBP FCGR2A FEZ1 FGD6 FGF1 FGF14 FGF18 FGF7 FGL2 FGR FILIP1 FKBP5 FLNA FLRT2 FMNL2 FMOD FN1 FOSL2 FOXS1 FRMD4A FRMD7 FRZB FSTL3 FXYD2 FZD3 FZD5 GABRE GADD45A GALNT15 GALNT16 GALNT8 GAP43 GAS7 GASK1B GATM GBA2 GBP1 GBP3 GDF6 GET3 GFRA2 GGTA1 GIPR GLIPR2 GLIS1 GLP2R GLUL GMFG GPC4 GPNMB GPR162 GPR20 GPR25 GPR88 GRIA2 GRK5 GSE1 GUCY1A1 HAVCR2 HEPH HERC6 HGS HHIPL1 HLA-DMA HLA-DMB HLA-DPA1 HLA-DQB1 HLA-DRA HLA-DRB3 HLA-DRB4 HLA-DRB5 HMGA2 HS3ST3A1 HSD17B11 HTRA1 HTRA3 IBSP ID2 IER3 IFI30 IFI44 IFIH1 IFIT2 IFIT3 IGF1 IGLL1 IGSF3 IL11 IL13RA2 IL18BP IL4I1 IL4R INHBA INPP4B IRF2BPL ITGB8 ITGBL1 JUND KALRN KAZALD1 KCNE4 KCNG1 KCNK17 KIF13B KLF14 KLF2 KLHL34 KLK14 KRTAP4-11 LAMA4 LAMB1 LAMB3 LAMC3 LAT2 LCP1 LDLRAD4 LEF1 LIPA LMAN1L LOX LOXL3 LOXL4 LPCAT2 LRRC15 LRRC8E LY96 MAF MAFB MAN1C1 MAP4K4 MAPK12 MARCKS MARVELD2 MATN2 MATN4 MCOLN3 MEDAG MEF2B MELTF MERTK MFAP2 MGST1 MKS1 MMP1 MMP11 MMP13 MMP19 MMP2 MMP3 MMP9 MNMIP1 MON1B MSI2 MSX2 MT1F MT3 MUC2 MX1 MYL10 MYOZ3 MYRF NACC1 NAMPT NAPG NEFH NELL1 NID2 NKX2-5 NLGN1 NOG NOS2 NPR3 NRP1 NRXN2 NT5E NTN1 NXPE2 OLFML3 OR10H2 OXT P3H2 PALMD PAQR9 PCDH12 PCDH9 PCSK1 PCSK1N PDCD1 PDE1A PDGFRA PDGFRB PDZK1IP1 PEA15 PERM1 PFKFB3 PGAM2 PHKG1 PHTF2 PHYHIP PID1 PIERCE2 PIK3R1 PLAAT1 PLAAT3 PLAAT4 PLAAT5 PLAU PLCB4 PLCL2 PLEKHA7 PLPP3 PLXDC1 PODXL POPDC1 PPP4R4 PRB3 PRICKLE3 PRKAR1A PRR16 PRSS2 PRUNE2 PSAT1 PSMB8 PSMB9 PTGER1 PTGER4 PTGFR PTGS1 PTN PTPN22 PTPRE PTX3 RAB11FIP4 RAB31 RAB38 RAB8B RALGPS1 RASL11B RASSF7 RBPMS RCAN1 RCAN2 RFTN1 RHO RIMKLA RNF152 RNF19B RPH3AL RPSA RSPO3 RUBCNL RUNX1T1 RUNX2 S100A2 S100P SAA1 SAA2 SAMD4A SAMD5 SARDH SBSPON SCARA5 SCARF2 SCUBE1 SCUBE2 SDC3 SDHD SDK2 SEC16B SELENOP SEMA3B SERPINA6 SERPINE2 SERPINF1 SEZ6L2 SFRP1 SFRP4 SGK1 SH2B3 SH3PXD2B SIPA1L3 SLC14A1 SLC14A2 SLC16A10 SLC1A1 SLC22A23 SLC22A3 SLC25A27 SLC26A4 SLC39A10 SLC39A14 SLC40A1 SLC43A2 SLC4A3 SLC6A19 SLC7A5 SLC7A8 SLC9A7 SLFN11 SLITRK4 SLPI SMARCB1 SMPD3 SORBS2 SORT1 SOX11 SOX17 SPARCL1 SPECC1 SPON1 SPON2 SRGAP1 SRPX SRPX2 SSX2 ST3GAL1 ST6GALNAC5 STAB1 STAC2 STARD8 STEAP4 STX1A STX3 SULF1 SUV39H1 SV2B SVEP1 SYK SYNE3 SYNE4 TAGLN TAMALIN TBC1D24 TBXAS1 TF TGM2 THBS2 THBS3 THEMIS2 TLR4 TMEM140 TMEM151A TMIE TMSB4X TMTC4 TNFAIP6 TNFRSF11B TNFRSF12A TNFRSF21 TNFRSF8 TNFSF10 TNFSF13B TNNI2 TOMM20L TP53I11 TPCN1 TPD52 TPM1 TRAF5 TRIM29 TRIM36 TRPV2 TSPAN14 TSPAN2 TWIST1 TYROBP UBA7 UBE2L6 ULK3 UNC13D UROC1 USH1C USP18 USP5 UTF1 VCAM1 VIT VSIG4 VWA1 WDTC1 WIF1 WNT10A XG YPEL4 ZEB2 ZNF365 ZNF697
